Paper: PMC9729304 (part 1 of 25)
Gene lists read by software from the paper's tables and supplementary files (Rummagene). Names were converted to human gene symbols, whatever the organism studied; row order is not kept.

Column: 41467_2022_35043_MOESM9_ESM.xlsx-basal_drug_vs_control-gene
Caption: glands from SD rats. In total, we analyzed 110,000 cells from 3 control and **6**  Supplementary Dataset 6
Genes (1536): AAMP, AARS1, AATF, ABCA1, ABCA2, ABCE1, ABCF1, ABCF2, ACAA2, ACADL, ACAP2, ACBD3, ACOT1, ACP3, ACTA1, ACTA2, ACTG1, ACTG2, ACTN1, ACTR1A, ACTR2, ACTR3, ADAMTS1, ADAMTS4, ADAMTS9, ADGRA3, ADGRG1, ADH5, ADM, ADORA2B, ADRM1, ADSS2, AEN, AFAP1, AFG3L2, AGFG1, AGO2, AGPAT2, AGPAT4, AHSA1, AIMP1, AIMP2, AJUBA, AK2, AK3, AK6, AKR1B1, ALAD, ALDH1A3, ALDH2, ALDOA, ALPL, ALYREF, AMOTL2, ANAPC13, ANP32B, ANTXR1, ANXA1, ANXA2, ANXA3, ANXA5, ANXA6, ANXA7, ANXA8, AP2M1, APEX1, API5, APOE, APP, APPL1, APRT, AQP3, ARC, AREG, ARF1, ARGLU1, ARHGDIA, ARID5A, ARL5B, ARL8A, ARMC7, ARPC2, ARPC4, ARPC5, ARPC5L, ASNS, ASS1, ATAD3A, ATF3, ATF4, ATG101, ATIC, ATOX1, ATP1A2, ATP1B3, ATP2B1, ATP5F1E, ATP5MC2, ATP5MC3, ATP5ME, ATP5MF, ATP5PO, ATP6AP1, ATP6V0B, ATP6V0E1, ATP6V1B2, ATP6V1D, ATXN7L3B, AXL, B3GAT3, B3GNT2, BACH1, BAG1, BAG3, BAIAP2, BASP1, BAX, BAZ2B, BCAR1, BCAR3, BCKDK, BCL2L11, BCL3, BDP1, BEX3, BFAR, BHLHE40, BID, BIN1, BIRC2, BLCAP, BLOC1S1, BLOC1S4, BMS1, BNIP2, BNIP3L, BOC, BOD1, BOP1, BRI3, BRIX1, BTG2, BUB3, BUD23, BYSL, C12orf57, C1QBP, C1R, CAB39, CABCOCO1, CACNB3, CALM2, CAMK4, CAMLG, CAPN2, CAPN6, CAPRIN1, CAPZA1, CAPZA2, CARD10, CARS1, CASP3, CAT, CATSPERZ, CAVIN3, CBR3, CCAR1, CCDC107, CCDC86, CCM2, CCN1, CCN2, CCND1, CCNG1, CCNI, CCT2, CCT3, CCT4, CCT6A, CCT7, CCT8, CD200, CD24, CD302, CD44, CD47, CD63, CD81, CD9, CDC37, CDC42EP3, CDC42SE1, CDCP1, CDK2AP1, CDK4, CDK9, CDKN1C, CDV3, CEBPB, CEBPG, CEBPZ, CELSR2, CERS2, CFAP20, CFL1, CHAC1, CHCHD4, CHI3L1, CHKA, CHMP2A, CHMP2B, CHMP6, CHORDC1, CHPF2, CHURC1, CIAPIN1, CIB2, CIMAP2, CINP, CIRBP, CISD2, CISH, CITED2, CKB, CLCF1, CLIC1, CLIP2, CLK1, CLMN, CLPP, CLSTN1, CLTB, CLTC, CLUH, CMAS, CMTM5, CNBP, CNIH4, CNN1, CNN3, CNPY2, COL14A1, COL16A1, COL18A1, COL2A1, COL4A2, COL4A5, COL9A2, COMMD2, COMMD3, COMMD6, COMT, COPS5, COPS9, COQ10B, COTL1, COX5A, COX6B2, COX7A2L, CP, CPNE8, CREM, CRYAB, CSAD, CSF1, CSF3, CSNK2A1, CSNK2B, CSRNP1, CSRP1, CST3, CST6, CTCF, CTPS1, CTR9, CTSA, CTSD, CTSH, CTSL, CTSZ, CUL2, CUL5, CWC15, CX3CL1, CXCL1, CXCL12, CXCL16, CXCL2, CXCL3, CYB5R3, CYC1, CYCS, CYP1B1, CYP2S1, DAAM1, DCLK1, DCTN1, DCUN1D5, DDA1, DDIT3, DDIT4L, DDRGK1, DDT, DDX10, DDX18, DDX21, DDX24, DDX27, DDX39A, DDX3X, DDX5, DDX54, DEGS1, DENR, DERL1, DESI2, DFFA, DGKZ, DHRS7, DHX29, DIMT1, DIS3, DKC1, DKK3, DLK1, DLL1, DLST, DNAJA1, DNAJA2, DNAJC2, DNAJC21, DNAJC25, DNLZ, DNTTIP2, DOHH, DPEP1, DPP7, DRG1, DSP, DST, DUSP14, DUSP5, DUSP6, DYNC1I2, DYNLL1, E2F4, EAF1, ECE1, ECH1, ECI1, EDF1, EEA1, EEF1A1, EEF1AKMT4, EEF1E1, EEF2, EEF2K, EFHD2, EFL1, EFNA1, EFNB1, EFR3A, EGR1, EGR2, EGR3, EID1, EIF1AD, EIF2AK2, EIF2B1, EIF2B3, EIF2S1, EIF2S2, EIF3A, EIF3B, EIF3C, EIF3D, EIF3F, EIF3H, EIF3J, EIF3K, EIF4A1, EIF4A3, EIF4B, EIF4EBP1, EIF5A, EIF5B, EIF6, ELAVL1, ELF1, ELL, ELOVL1, EMC6, EMC8, EMID1, EMP1, ENTR1, EPCAM, EPGN, EPHX1, EPRS1, EPS8L2, EREG, ERF, ERGIC3, ERH, ERRFI1, ESF1, ETS2, ETV5, EVA1A, EXOC3, EXOSC1, EXOSC3, EXOSC6, EXOSC7, EXT2, EZR, F11R, F3, FABP5, FAF2, FAHD1, FAM32A, FAM76B, FARSA, FARSB, FASN, FAU, FBL, FBLN2, FBXL22, FBXO32, FCGRT, FDPS, FDX2, FERMT2, FGF1, FGFR1OP2, FHL2, FHL3, FHOD3, FIP1L1, FIS1, FJX1, FKBP1A, FKBP3, FKBP8, FLNA, FLNB, FMOD, FNTA, FOS, FOSB, FOSL1, FOXN3, FOXP1, FRK, FST, FTH1, FTSJ3, FUCA1, FXYD3, FYRD1, G3BP1, GADD45A, GADD45B, GADD45G, GALNT18, GAR1, GART, GAS6, GASK1B, GATD3, GCLC, GCLM, GDF15, GEMIN5, GHITM, GHR, GIPC1, GLG1, GLO1, GLRX2, GLRX3, GLRX5, GLTPD2, GLUL, GM2A, GMPS, GNAI2, GNG12, GNG13, GNG5, GNL2, GOLPH3, GOLT1B, GORASP2, GPAT4, GPATCH4, GPC1, GPNMB, GPSM1, GPX1, GPX2, GPX7, GRB2, GRPEL1, GRPEL2, GRWD1, GSTM2, GSTO1, GTF2F2, GTF2H1, GTPBP4, H1-2, H1-4, H2AZ2, H3-3A, HADH, HAP1, HARS1, HAS2, HBEGF, HDAC1, HDGF, HEATR1, HES1, HGH1, HGS, HIBADH, HIF1A, HINT2, HK1, HK2, HMGA1, HMGCS2, HMGN2, HMOX1, HMOX2, HNRNPD, HNRNPDL, HNRNPF, HRAS, HSF1, HSPA14, HSPA1B, HSPA2, HSPA4, HSPA8, HSPA9, HSPB1, HSPB8, HSPBP1, HSPD1, HSPE1, HTATSF1, HTRA1, HYPK, IARS1, ICAM1, ID3, IDH1, IDH2, IER3, IER5, IFI27, IFI30, IFNGR2, IFRD2, IGBP1, IGFBP3, IGFBP4, IGFBP5, IGFBP7, IL17B, IL17RA, IL1RN, IL6R, ILF2, IMMT, IMP3, IMP4, IMPDH1, INTS6, IPO5, IPO7, IQGAP1, IRF1, IRF2BP1, IRF2BP2, IRF6, IRS2, ISG20L2, ISYNA1, ITGA2, ITGA3, ITGB1, ITGB4, ITM2B, ITM2C, ITPR1, JAG1, JAGN1, JDP2, JMJD1C, JPT2, JUNB, JUND, JUP, KANK1, KCNH1, KCTD9, KDELR2, KDELR3, KEAP1, KIDINS220, KIF1B, KIF5B, KITLG, KLF4, KLF9, KMT2E, KPNA2, KRAS, KRR1, KRT14, KRT15, KRT17, KRT18, KRT23, KRT8, KRTCAP2, LAD1, LAMA1, LAMB1, LAMB2, LAMC2, LAMTOR1, LAMTOR4, LAP3, LARS1, LBP, LCN2, LDHA, LDHB, LDLR, LEPROT, LETM1, LGALS3, LGALS7, LGR6, LHFPL6, LIF, LIFR, LIMA1, LIMS2, LIN37, LMO4, LMOD1, LOXL4, LPIN2, LRP1, LRRC59, LRRC8C, LRRFIP1, LSM12, LSM14A, LSM2, LSM3, LTBP1, LTBP2, LUC7L, LUZP1, LY6E, LYAR, LYPD3, LYPLA2, LYSMD3, MACROH2A1, MAEA, MAFF, MAFG, MAGED1, MAK16, MANF, MAP1LC3B, MAP4, MAP6, MAPK1, MAPK1IP1L, MAPK6, MAPK8IP1, MARCKS, MARCKSL1, MAX, MBD3, MCFD2, MCRIP1, MCUB, MDFIC, MDH2, MDK, MDM2, MED10, MED13L, MED28, MEMO1, METAP1, METAP2, MFAP2, MFGE8, MGAT1, MGP, MGST1, MGST2, MIA2, MICOS10, MID1IP1, MIDEAS, MIDN, MIMS1, MLLT11, MMP10, MMP2, MMP3, MOB4, MORF4L2, MPC2, MPHOSPH10, MPST, MPZL2, MRPL12, MRPL17, MRPL22, MRPL33, MRPL38, MRPL43, MRPL50, MRPL52, MRPL57, MRPS18B, MRPS2, MRPS34, MRPS7, MRTO4, MSMO1, MSN, MSRB1, MSRB3, MT-ATP6, MT-CO3, MT-ND4, MT-ND4L, MT2A, MTAP, MTCH2, MTDH, MTHFD1L, MTHFD2, MTSS1, MUSTN1, MXD4, MXI1, MYBBP1A, MYC, MYCBP2, MYD88, MYH11, MYL12A, MYL12B, MYL9, MYLIP, MYLK, MYO1B, NAA15, NAA20, NAA25, NAA38, NAA50, NAF1, NAP1L1, NARS1, NCOA7, NDFIP2, NDRG1, NDRG2, NDUFA11, NDUFA13, NDUFA2, NDUFA6, NDUFAB1, NDUFAF4, NDUFB10, NDUFB2, NDUFB4, NDUFB9, NEDD4, NEDD9, NENF, NEXN, NFIA, NFIB, NFIL3, NFKB2, NFKBIA, NFKBIB, NFX1, NHSL1, NIBAN2, NID1, NIFK, NINJ1, NIP7, NIPAL4, NIT2, NLE1, NMD3, NME1, NME2, NNAT, NOA1, NOB1, NOC2L, NOC3L, NOC4L, NOCT, NOL10, NOL11, NOL9, NOLC1, NOP14, NOP16, NOP2, NOP53, NOP56, NOP58, NPEPL1, NPLOC4, NPM1, NQO1, NR2C2AP, NR4A1, NR4A2, NR4A3, NREP, NRG1, NSA2, NSFL1C, NSUN2, NT5E, NTMT1, NUCLEOLIN, NUDC, NUDT14, NUDT19, NUDT2, NUFIP1, NUMBL, NUP62, NUP93, NUS1, NUTF2, NXT1, OAF, OAT, ODC1, OSGIN1, OSMR, OSTC, OTOS, OTUB1, OTUD6B, OXA1L, OXTR, PA2G4, PAFAH1B2, PAICS, PAK1IP1, PAK6, PALM2AKAP2, PAPSS1, PARK7, PARP9, PARVA, PBDC1, PBXIP1, PCBD2, PCBP2, PCDHGC3, PCF11, PCGF6, PCM1, PCNA, PCYOX1, PDCD10, PDCD11, PDCD2, PDCD4, PDCD6, PDCD6IP, PDGFB, PDLIM1, PDLIM3, PDLIM4, PDLIM5, PDPN, PEA15, PELI1, PES1, PFDN2, PFDN5, PFDN6, PFKP, PFN1, PGAM1, PGAM5, PGF, PGK1, PGLS, PGP, PHAX, PHB1, PHB2, PHF5A, PHLDA1, PHLDA3, PIGP, PIK3R1, PIN1, PINK1, PINX1, PIP4P2, PISD, PITHD1, PJA1, PKM, PKP1, PLAA, PLAU, PLAUR, PLBD2, PLEC, PLEK2, PLEKHA4, PLEKHB1, PLIN2, PLK2, PLOD1, PLP2, PLS3, PLXDC2, PMEPA1, PMM1, PNO1, PNRC1, POLR1B, POLR1C, POLR1D, POLR1E, POLR1F, POLR1G, POLR1H, POLR2C, POLR2D, POLR2G, POLR2K, POLR3K, POP1, PPAN, PPARD, PPAT, PPDPF, PPID, PPIF, PPM1G, PPP1CA, PPP1R10, PPP1R13L, PPP1R14A, PPP1R14B, PPP1R14C, PPP1R15A, PPP1R18, PPP2R2A, PPP4C, PPP4R2, PRDX1, PRDX2, PREB, PRELP, PREP, PRKCSH, PROCR, PROSER2, PRPF19, PRPF38B, PRPF40A, PRR13, PRRG4, PRSS22, PSAP, PSAT1, PSENEN, PSMA1, PSMA2, PSMA3, PSMA4, PSMA5, PSMA6, PSMA7, PSMB1, PSMB2, PSMB3, PSMB5, PSMB6, PSMC1, PSMC2, PSMC3, PSMC4, PSMC5, PSMD1, PSMD11, PSMD12, PSMD2, PSMD3, PSMD4, PSMD5, PSMD6, PSMD7, PSME2, PSME3, PSPH, PTGES, PTGES3, PTMS, PTN, PTOV1, PTPN1, PTPN11, PTPRE, PTRH2, PTTG1IP, PUS1, PVR, PWP1, PWP2, R3HDM4, RAB11A, RAB12, RAB13, RAB14, RAB21, RAB22A, RAB5IF, RABAC1, RABGGTB, RAD23B, RAE1, RALA, RALGDS, RAMAC, RAN, RANBP1, RANGAP1, RAP1A, RARS1, RASA2, RASAL2, RASD1, RASL11A, RASSF1, RASSF3, RASSF7, RBBP6, RBFOX2, RBM10, RBM17, RBM8A, RBMS2, RBP1, RBPMS, RBX1, RCL1, RCN3, REM2, RERE, RETSAT, RGS2, RHBDL3, RHEB, RHOB, RHOG, RIDA, RIOK1, RIOK2, RIOK3, RIOX1, RIPK1, RND3, RNF126, RNF146, RNF149, RNH1, RNMT, RNPS1, ROCK2, ROR2, RP9, RPF1, RPF2, RPIA, RPL10, RPL10A, RPL11, RPL13, RPL13A, RPL14, RPL19, RPL22L1, RPL24, RPL26, RPL27A, RPL29, RPL3, RPL30, RPL32, RPL34, RPL35, RPL36, RPL36A, RPL37A, RPL39, RPL41, RPL6, RPL7, RPL9, RPLP0, RPS10, RPS15A, RPS16, RPS18, RPS19, RPS19BP1, RPS21, RPS23, RPS24, RPS25, RPS27, RPS28, RPS29, RPS3A, RPS6KA1, RPS7, RPS8, RPSA, RRAGA, RRAGC, RRAS, RRP1, RRP12, RRP15, RRP7A, RRP9, RRS1, RSL24D1, RSRC2, RSRP1, RTCB, RTN1, RUVBL1, RUVBL2, RWDD1, S100A10, S100A11, S100A6, SAC3D1, SACK1H, SAE1, SAMD4A, SAR1A, SART1, SAT1, SCAF11, SCAMP2, SCD5, SCHIP1, SCP2, SCPEP1, SDAD1, SDC1, SDC4, SDCBP, SEC24A, SELENOH, SELENOI, SELENOP, SEMA3C, SEMA4B, SEMA5A, SERBP1, SERINC2, SERPINB5, SERPINH1, SERTAD1, SESN2, SESTD1, SF3B2, SF3B3, SF3B4, SFN, SFR1, SFRP1, SFT2D1, SGK1, SH3GLB1, SHMT2, SHROOM3, SIAH2, SIGMAR1, SIK1, SIRT2, SLC25A11, SLC25A20, SLC25A24, SLC25A3, SLC25A32, SLC25A4, SLC25A46, SLC25A5, SLC27A3, SLC27A4, SLC2A1, SLC30A1, SLC35B2, SLC35E4, SLC38A2, SLC41A1, SLC48A1, SLC61A1, SLC66A2, SLC7A1, SLC7A11, SLC7A5, SLTM, SMAD3, SMAD7, SMARCA2, SMARCC2, SMIM26, SMIM3, SMIM7, SMN1, SMOX, SMU1, SNAPC3, SNRNP40, SNRPA, SNRPA1, SNRPB, SNRPD1, SNRPD2, SNRPD3, SNRPE, SNTB1, SNU13, SNX18, SOCS3, SOD2, SOSTDC1, SOX10, SOX9, SPCS3, SPHK1, SPOP, SPRR1A, SPSB3, SPTBN1, SPTLC2, SQSTM1, SRF, SRFBP1, SRP19, SRPK1, SRPRA, SRRM1, SRSF1, SRSF10, SRSF11, SRSF2, SRSF3, SRSF4, SRSF5, SRSF7, SRSF9, SSNA1, SSPN, SSU72, STAP2, STAT3, STIP1, STMN1, STRAP, SUCLG1, SUCLG2, SUMO2, SUPT16H, SUSD6, SVIL, SWI5, SYNCRIP, SYNGR2, SYNM, SYNPO, SYPL1, SYTL1, TAC1, TAF4B, TAGLN, TAGLN2, TALDO1, TAP1, TAPBP, TARS1, TBC1D10A, TCEA1, TCEAL9, TCERG1, TCF7L2, TCOF1, TCP1, TDG, TECR, TES, TFAM, TFAP2B, TFAP2C, TGFBR3, TGM2, THAP11, THAP12, THAP4, THBS1, THOC6, THOC7, TIAL1, TIMCC, TIMM10, TIMM13, TIMM17A, TIMM23, TIMM8B, TIMM9, TIMP1, TIMP2, TIMP3, TIPARP, TKT, TLCD3A, TLE5, TM2D3, TM4SF1, TMA16, TMED10, TMED3, TMED5, TMED9, TMEM11, TMEM115, TMEM120A, TMEM134, TMEM14C, TMEM165, TMEM167A, TMEM176A, TMEM176B, TMEM256, TMEM39A, TMEM41A, TMEM50A, TMEM59, TMEM97, TMOD3, TMSB4X, TMX1, TNFAIP1, TNFAIP2, TNFRSF11A, TNFSF12, TNRC6B, TOB1, TOMM20, TOMM40, TOMM5, TOMM7, TOMM70, TOR1A, TP53, TP63, TPM1, TPM2, TPM3, TPM4, TPRN, TRA2B, TRAF2, TRAF4, TRAPPC6A, TRAPPC6B, TRIB1, TRIM25, TRIM27, TRIM28, TRIM29, TRIM47, TRIR, TRMT112, TRMT6, TSC22D1, TSEN54, TSFM, TSG101, TSLIG3A, TSPO, TSR1, TTC3, TTC9, TUBA4A, TUBB, TUBB4B, TUFM, TXN, TXNDC17, TXNDC5, TXNDC9, TXNL1, TXNL4A, TXNRD1, U2AF1, UBA2, UBAP2L, UBE2F, UBE2I, UBE2J2, UBE2K, UBE2M, UBE2N, UBE2V2, UBE3A, UBQLN1, UBQLN4, UBXN4, UCHL1, UCHL5, UCK2, UCP2, UFM1, UGT1A1, UMPS, UPK1B, UQCR11, UQCRC2, UQCRH, USE1, USP1, USP10, USP14, USP15, USP16, UTP11, UTP14A, UTP18, UTP23, UTP3, UTP4, UTRN, UXS1, VANGL1, VAPA, VARS1, VASP, VAT1, VBP1, VCAN, VCF1, VCP, VDAC1, VDAC2, VEGFA, VGLL4, VIM, VKORC1, VMA12, VPS13C, VPS37A, VPS4A, VSIR, VTA1, WASHC3, WDR1, WDR12, WDR3, WDR43, WDR46, WDR74, WDR75, WLS, WNT11, WSB1, XBP1, XRCC1, XRN2, YAE1, YARS1, YBX3, YPEL3, YPEL5, YTHDF2, YWHAB, YWHAE, YWHAG, YWHAH, ZBED3, ZBTB20, ZBTB7A, ZC3H12A, ZC3H15, ZCRB1, ZFAND2A, ZFP36L1, ZFP36L2, ZFP91, ZMYND19, ZNHIT6, ZNRD2, ZPR1, ZWINT

Column: 41467_2022_35043_MOESM9_ESM.xlsx-luminal_progenitor_drug_vs_cont-gene
Caption: glands from SD rats. In total, we analyzed 110,000 cells from 3 control and **6**  Supplementary Dataset 6
Genes (915): ABHD14B, ABHD5, ABI1, ACAA2, ACACB, ACLY, ACO1, ACP3, ACSL1, ACTB, ACTG1, ACTN1, ACTN4, ACTR2, ADAM17, ADAMTS1, ADAMTS3, ADH5, ADRB2, ADSS2, AGTRAP, AHNAK, AIMP2, AK3, AK6, AKR1B1, AKR7A2, ALDH1A3, ALDH9A1, ALDOA, ALDOC, AMD1, ANAPC11, ANAPC13, ANGPTL4, ANKRD17, ANO1, ANP32A, ANXA1, ANXA2, ANXA3, ANXA5, AP2A2, AP2S1, APOE, APP, APPL1, APPL2, AQP1, AREG, ARF1, ARF4, ARF5, ARHGAP17, ARHGAP28, ARHGEF1, ARHGEF3, ARHGEF5, ARIH1, ARL8A, ARL8B, ARPC1B, ARPC2, ARPC5, ATF3, ATF4, ATF6, ATG101, ATP13A4, ATP1B3, ATP2A2, ATP2B1, ATP2C2, ATP5MC2, ATP5ME, ATP5PO, ATP6AP1, ATP6AP2, ATP6V0B, ATP6V0C, ATP6V1B2, ATP6V1G1, B3GNT2, BAG3, BAIAP2L1, BASP1, BCAS2, BCKDHA, BCKDHB, BCKDK, BCL3, BEX3, BICDL2, BOLA1, BOLA2, BRK1, BTG2, BTN1A1, BZW1, C12orf57, C3, C4B, CACNB3, CALD1, CALM1, CAPN2, CAPRIN1, CAPZA2, CAT, CBX3, CCL2, CCN1, CCNG1, CCNI, CCNL1, CD14, CD320, CD44, CD63, CD9, CD99, CDC123, CDC42, CDC42EP3, CDCP1, CDH1, CDK4, CDKN1A, CDV3, CEBPG, CEP85L, CERT1, CFL1, CGNL1, CHAC1, CHI3L1, CHIC2, CHMP2A, CHMP2B, CHST1, CHURC1, CIAO2A, CIB1, CISD1, CITED2, CLCA1, CLCF1, CLDN23, CLDN3, CLDN4, CLDN7, CLDND1, CLIC1, CLIC4, CLMN, CLPX, CLTA, CLTB, CLU, CMBL, CMC1, CNBP, CNKSR3, CNN3, CNPY2, COL4A1, COMMD3, COMMD4, COPS7A, COPS9, COPZ1, COPZ2, COQ2, CORO1B, COX6B1, CP, CRACR2B, CRB3, CRIP2, CRYAB, CSF3, CSN1S1, CSN2, CSN3, CSNK1D, CST3, CSTB, CTSC, CTSH, CTSL, CXADR, CXCL1, CXCL16, CXCL2, CXCL3, CXCL6, CYSTM1, DAAM1, DAB2, DBI, DBP, DDIT4, DDX18, DDX5, DECR1, DEGS1, DENND2C, DEPTOR, DERA, DESI2, DFFA, DGKZ, DHCR7, DIAPH1, DNAJA1, DOT1L, DSP, DSTN, DTX2, DUOX1, DUOXA1, DUSP1, DUSP5, DYNLL1, DYNLRB2, ECH1, ECI1, EDF1, EEF1D, EEF2K, EFHD2, EFNB2, EFS, EGR1, EHD4, EHMT2, EI24, EIF1, EIF2S1, EIF3B, EIF3K, EIF4B, EIF4E, EIF4EBP2, EIF4H, EIF5A, EIF6, ELAVL1, ELF5, ELL2, ELOVL1, EMC6, EMP1, ENO1, EPAS1, EPCAM, EPS8L2, ERLEC1, ERN1, ETFA, ETFB, ETS1, ETS2, EVA1B, EXOSC5, EZR, F11R, F2RL1, F3, FABP3, FABP5, FADS1, FADS2, FAM13A, FAM162A, FAM20A, FAM20C, FAM219B, FASN, FBL, FBXO34, FBXO6, FIS1, FKBP8, FLOT1, FNTA, FOS, FOSB, FOSL1, FRK, FRMD6, FTH1, G0S2, G3BP1, GADD45A, GAPDH, GAS6, GATD3, GCLM, GDF15, GFRA3, GHITM, GLOD4, GLRX, GLRX2, GLS, GLTP, GLUL, GNAI2, GNG10, GNG5, GP2, GPBP1, GPX3, GRB2, GRHL3, GSC, GTF2H5, H1-4, H2AZ1, H2AZ2, HADH, HBEGF, HECTD1, HERPUD1, HEXIM1, HGS, HIBADH, HIC1, HINT2, HINT3, HK2, HMGA1, HMGCS2, HMOX1, HP1BP3, HS3ST1, HSD17B10, HSDL2, HSP90B1, HSPA13, HSPA1B, HSPA4, HSPA4L, HSPA5, HSPA8, HSPB1, HSPB8, HSPD1, ICA1, ICAM1, IER3, IER5, IFI27, IFI35, IFITM2, IFT20, IFT43, IGBP1, IGFBP5, IGFBP7, IL1RN, IL33R, IL6ST, IMPA2, INSIG1, IPO5, IQGAP1, IRF2BP2, IRF6, IRX2, ISCU, ITGA6, ITGB1, ITGB4, ITM2B, ITPKC, JAK1, JOSD2, JPT1, JPT2, JUNB, JUND, JUP, KCNK1, KIF1B, KIT, KITLG, KLC3, KLF6, KNG1, KRAS, KRT14, KRT17, KRT23, KRT7, KRT8, LALBA, LAMA5, LAMB1, LAMC2, LAMTOR1, LAMTOR2, LAMTOR4, LAMTOR5, LAPTM4A, LBP, LGALS3, LGMN, LIPA, LMNA, LMO4, LPL, LRRFIP1, LSM7, LSM8, LSR, LUC7L, LUC7L3, LYPD3, MAFF, MAFG, MAGOH, MAL, MAP1B, MAP3K8, MAP7D1, MAPK1IP1L, MAPK3, MAPK6, MAPK8IP1, MAPRE1, MARCKSL1, MBD2, MBP, MCEE, MDM2, MED13, MED25, MET, MGAT1, MGST1, MIEN1, MKNK2, MMP10, MMP3, MORF4L2, MPC1, MPC2, MPST, MRPL27, MRPL30, MRPL33, MRPL34, MRPL52, MRPL9, MRPS18B, MRPS21, MRPS24, MRPS33, MRPS35, MSN, MSRB1, MT-ND4L, MT2A, MTCH1, MTHFD2, MUC15, MYC, MYL6, MYO10, MYO1B, MYO5B, MYOF, NAA15, NAA38, NAA50, NADK, NAPRT, NARS1, NASP, NCOA1, NDEL1, NDFIP2, NDRG1, NDRG2, NDUFA2, NDUFA6, NDUFA8, NDUFB10, NDUFB3, NDUFB4, NDUFC1, NDUFS3, NDUFS5, NDUFS8, NDUFV2, NECTIN2, NEDD4, NEDD4L, NEDD9, NEURL3, NFIB, NFKBIB, NIBAN1, NIP7, NIPSNAP2, NIT1, NIT2, NOL7, NOLC1, NONO, NOP53, NOP56, NOP58, NPDC1, NPEPPS, NPLOC4, NPTN, NQO1, NR1I4, NR2C2AP, NRG1, NSA2, NUCLEOLIN, NUDT2, NUP98, OAF, OASL, OCLN, OGFR, OGFRL1, OLAH, OSBPL9, OST4, OTOS, OTUD7B, OXA1L, P4HB, PAFAH1B1, PAM16, PAQR4, PARK7, PARP1, PC, PCBD2, PDCD10, PDCD4, PDCD6, PDE4B, PDIA3, PDLIM4, PDLIM5, PDLIM7, PEBP1, PEG3, PELO, PER3, PERP, PET100, PFDN2, PFDN5, PFN1, PGAM1, PGAM5, PGK1, PGRMC1, PHB1, PHF20, PHGDH, PHLDA1, PHYHD1, PIGP, PIK3R1, PINK1, PITRM1, PKM, PKN2, PLA2G12A, PLAC8, PLAU, PLAUR, PLEC, PLEKHB1, PLET1, PLIN2, PLK2, PLK3, PLP2, PLS3, PMP22, PNO1, PNP, PNRC2, PODXL, POLDIP2, POLR1G, POLR2E, POLR2J, POMT1, PPAN, PPDPF, PPIF, PPP1R13L, PPP2R1B, PPP2R2A, PRDX1, PRDX2, PREX2, PRKCD, PRNP, PRPF38B, PRR13, PRRG4, PRSS22, PRSS8, PSMA1, PSMB8, PSMD1, PSMD11, PTGES3, PTOV1, PTPRF, PTTG1IP, PVR, QSOX1, RAB11FIP1, RAB12, RAB14, RAB1A, RAB21, RAB22A, RAB25, RAB5IF, RAB7A, RAB8B, RAC1, RALGDS, RAN, RASA2, RASAL2, RASSF4, RB1, RBBP7, RBM20, RBMS1, RBPMS, RCAN1, RCN2, RELL1, RETSAT, RFLNB, RHEB, RHOC, RHOG, RIOK3, RNASET2, RNF111, RNF5, RNH1, RNPEP, RNPS1, ROCK2, ROGDI, ROMO1, RPH3AL, RPL23A, RPL29, RPL30, RPL32, RPL36, RPL36A, RPL39, RPL41, RPL6, RPS10, RPS18, RPS19, RPS24, RPS25, RPS27, RPS28, RPS29, RRS1, RSAD2, RSRP1, RTN3, RTN4, RTRAF, RUNX1, RYK, S100A10, S100A11, S100A6, SACK1H, SAR1A, SAT1, SBSN, SCAND1, SCNN1B, SCP2, SCPEP1, SDC1, SDCBP, SDF2, SEC11A, SEC11C, SEC63, SELENOH, SELENOP, SEMA3E, SERINC1, SERINC3, SERPINB9, SERPING1, SESN2, SF3B4, SFN, SFPQ, SFRP1, SFT2D1, SGK1, SH3BGRL3, SH3BP4, SH3YL1, SIRT2, SLC1A1, SLC1A5, SLC25A11, SLC25A23, SLC25A39, SLC25A4, SLC2A1, SLC35B2, SLC35E4, SLC3A2, SLC41A1, SLC45A3, SLC49A4, SLC66A2, SLC7A11, SLC7A5, SLTM, SLX1B, SMAGP, SMARCD2, SMIM22, SNAPIN, SNCG, SNORC, SNRPD2, SNRPE, SOD1, SON, SPAG9, SPINT1, SPIRE1, SPTLC2, SQSTM1, SRP9, SRPK1, SRSF2, SRSF7, SS18L2, SSBP3, ST14, ST3GAL4, ST6GALNAC2, STAP2, STARD10, STAT5A, STEAP4, STK39, STRN3, STX12, STX3, SUCLG1, SUCO, SUGT1, SULF2, TACC2, TACSTD2, TAF10, TAF3, TAGLN2, TARDBP, TARS1, TAX1BP1, TC2N, TCEAL9, TCERG1, TCF25, TCF7L2, TCP1, TES, TF, TGFB3, TGFBR3, THBS1, THOC7, THRSP, TIMP1, TIMP2, TIPARP, TJP1, TJP2, TKT, TLE5, TLN1, TM4SF1, TMBIM6, TMED10, TMED5, TMEM11, TMEM134, TMEM147, TMEM179B, TMEM223, TMEM254, TMEM256, TMEM50B, TMOD3, TMPRSS4, TNFAIP3, TNFRSF11A, TNFRSF12A, TNFRSF1A, TNFSF18, TOMM20, TOR1AIP1, TOR1AIP2, TPM1, TPM3, TPM4, TPT1, TRA2B, TRABD, TRAPPC2L, TRAPPC6A, TRIB3, TRIM28, TRIM47, TRIR, TRPS1, TSC22D3, TSLIG1, TSPAN31, TSPAN7, TUBA1C, TUBA4A, TUBB4B, TUBB6, TXN, TXNDC5, TXNL1, TXNRD1, U2AF1, UAP1, UBALD2, UBAP2, UBC, UBE2A, UBE2D3, UBE2G1, UBE2N, UBE2Z, UBR4, UBXN4, UCP2, UGP2, UGT1A1, ULK1, UNG, UQCR10, UQCRC2, UQCRFS1, UROD, USE1, USP46, USP54, USP6NL, UTP3, VAMP8, VAPA, VASN, VASP, VAT1, VBP1, VCL, VCP, VDR, VGLL4, VMP1, VPS28, VPS36, VPS51, WASHC3, WDR43, WFDC2, XDH, XRCC1, YPEL5, YWHAG, YWHAH, YWHAZ, ZBED3, ZBTB7A, ZC3H12A, ZC3H15, ZDHHC14, ZFAND2A, ZFP36L2, ZMYND8, ZSWIM4, ZWINT

Column: 41467_2022_35043_MOESM9_ESM.xlsx-mature_luminal_drug_vs_control-gene
Caption: glands from SD rats. In total, we analyzed 110,000 cells from 3 control and **6**  Supplementary Dataset 6
Genes (824): ABCG1, ABHD17C, ABHD2, ACAA2, ACADL, ACAT1, ACLY, ACRBP, ACSL1, ACSM3, ACTB, ACTG1, ACTN1, ACTN4, ACTR2, ACTR3, ACY1, ADAM10, ADGRG6, ADH5, ADI1, ADM, ADSS2, AHNAK, AJUBA, AKR7A2, AKTIP, ALAD, ALDH1A3, ALDH7A1, ALDOA, ALDOC, AMPD3, ANAPC13, ANGPTL4, ANO1, ANO6, ANXA1, ANXA2, ANXA3, ANXA5, APOE, APRT, ARHGDIA, ARHGEF5, ARID1A, ARL4A, ARL8A, ARPC2, ARPC5, ARRDC1, ASS1, ATF7IP, ATG101, ATG3, ATP1B3, ATP5F1A, ATP5F1B, ATP5F1E, ATP5MC1, ATP5MC2, ATP5MC3, ATP5ME, ATP5MF, ATP5PF, ATP5PO, ATP6V0C, ATP6V0E1, ATXN7L3B, B2M, B4GALT5, BAIAP2, BAIAP2L1, BASP1, BATF3, BAZ1A, BCAR1, BCHE, BCKDHA, BCKDHB, BCKDK, BCL2L1, BCO2, BEX3, BHLHE40, BIN1, BIRC3, BMP2, BOK, BOLA2, BPGM, BRD4, BTC, BTG2, BTN1A1, BZW1, C11orf68, C12orf57, C1QBP, C4B, CAB39, CALCB, CALD1, CALM2, CALM3, CAMTA1, CAP1, CAPN2, CAPZA2, CARHSP1, CARS1, CAVIN3, CBX3, CCNI, CCT7, CD164L2, CD2AP, CD320, CD47, CD63, CD99, CDC42EP3, CDC42SE1, CDCP1, CDH1, CDK4, CDKN1A, CDO1, CEBPB, CEBPD, CEBPG, CEP85L, CFL1, CHAC1, CHI3L1, CHMP2B, CHURC1, CISD1, CITED1, CITED2, CITED4, CLCA1, CLDN23, CLDN3, CLDN4, CLDN7, CLIC1, CLTB, CNN2, CNN3, CNOT12, CNPY2, CNTFR, COL1A1, COPS9, COPZ1, CORO1C, COX14, COX17, COX6B1, COX6C, COX7B, COX7C, COX8A, CP, CRB3, CREB3L4, CRIP2, CSN1S1, CSN2, CSN3, CSRNP1, CSRP1, CTNNA1, CTSB, CTSC, CTSL, CX3CL1, CXCL1, CXCL16, CXCL3, CXCL6, CYC1, CYP51A1, CYSTM1, DAAM1, DAP, DCTN3, DCTPP1, DDB1, DDX24, DDX3X, DDX47, DDX5, DECR1, DEGS1, DENND2B, DHRS4, DNAJA1, DNAJB1, DNAJC15, DNAJC19, DNPH1, DRAP1, DSC2, DSG2, DSP, DSTN, DTD1, DTNBP1, DTX2, DUSP6, ECE1, ECH1, ECHDC1, ECI1, EFHD2, EHD2, EIF1AD, EIF3C, EIF4A1, EIF4EBP1, EIF6, ELF3, ELF5, ELOVL1, EMC6, ENC1, ENO1, ENPP3, EPCAM, EPS8L2, ERF, ERGIC1, ERLEC1, ERP29, ERRFI1, ETFA, ETFB, ETS1, ETS2, EXOSC5, EZR, F11R, F3, FABP3, FAM162A, FAM177A1, FASN, FBLN2, FDPS, FGG, FHL2, FKBP1A, FKBP3, FKBP8, FLNB, FLT1, FMC1, FNTA, FOSB, FOSL1, FRK, FTH1, FTO, FURIN, FUT1, FXN, GADD45A, GADD45B, GALNT7, GAMT, GAS2L3, GAS6, GATA3, GCNT3, GDE1, GFUS, GHITM, GJB3, GLRX, GM2A, GNG10, GNG12, GP2, GPI, GPRC5A, GPSM3, GPX2, GRHL3, GRINA, GSTA4, GTF2H5, H1-2, H1-4, H2AZ2, H3-3A, H3-3B, HADH, HAGH, HAS2, HBS1L, HEPACAM2, HEXIM1, HGS, HIBADH, HIGD1A, HINT2, HMGB2, HMGCR, HMGCS1, HMGN2, HMGN3, HMOX1, HNRNPA1, HNRNPAB, HSPA4, HSPA8, HSPB1, HSPB8, HSPH1, ICAM1, IDH2, IDI1, IER3, IFI27, IFITM1, IFITM2, IFITM3, IFNGR2, IFT43, IFT57, IGFBP5, IGSF3, IL1RN, IL33, ILK, INSIG1, IQGAP2, IRAK2, IRF1, IRF6, IRX1, ITGA6, ITGB4, ITGB6, ITM2B, IVD, JAG1, JAK1, JAK2, JMJD1C, JUN, KCNK1, KITLG, KLF5, KLF6, KLHL22, KNG1, KRT17, KRT18, KRT19, KRT23, KRT7, KRT8, LAD1, LAGE3, LALBA, LAMA5, LAMC1, LAMC2, LAMTOR2, LAMTOR4, LAPTM4B, LBP, LCN2, LDHB, LDLR, LEFTY1, LGALS3, LGALS7, LIMA1, LITAF, LMNB1, LPL, LRRFIP1, LSM7, LY6E, LYPD3, LYSMD2, MACC1, MAP1B, MARCKSL1, MAT2B, MBP, MCEE, MCTS1, MDH1, METRNL, MFGE8, MGAT4B, MGP, MGST1, MIA, MICOS13, MIDN, MINDY2, MLF1, MLF2, MLPH, MMP10, MMP13, MMP15, MMP3, MPC2, MPST, MPZL2, MRPL14, MRPL23, MRPL33, MRPL52, MRPS18B, MRPS21, MRPS23, MSMO1, MSN, MSRB1, MT-ND4L, MTHFD2, MVP, MYADM, MYC, MYL12A, MYL12B, MYL6, N4BP1, NAA20, NAA38, NABP2, NCK2, NDFIP2, NDRG1, NDUFA11, NDUFA12, NDUFA13, NDUFA2, NDUFA3, NDUFA6, NDUFA7, NDUFAB1, NDUFB10, NDUFB2, NDUFB3, NDUFB4, NDUFB5, NDUFB6, NDUFB8, NDUFB9, NDUFC1, NDUFC2, NDUFS3, NDUFS5, NDUFS7, NDUFS8, NDUFV2, NECTIN2, NEDD4, NENF, NEURL3, NFIA, NFIB, NFKB2, NFKBIA, NFKBIB, NFKBIE, NIBAN1, NIBAN2, NINJ1, NIT2, NME1, NME3, NOTCH1, NPC2, NPDC1, NPEPPS, NQO1, NR1D2, NR4A1, NRIP1, NT5DC2, NUCLEOLIN, NUDT14, NUDT5, NUDT9, OCLN, OLAH, OSMR, OSTC, OTUD7B, OXSR1, P3H4, P4HA2, PA2G4, PABPC1, PACSIN3, PAM16, PARK7, PAWR, PCBD2, PCCB, PCF11, PCK2, PDCD10, PDCD4, PDCD6, PDCD6IP, PDE4B, PDGFA, PDGFB, PDK4, PDLIM2, PDLIM4, PDLIM5, PDLIM7, PEG3, PERP, PET100, PFDN2, PFN1, PGLS, PGPEP1, PGR, PHB2, PHLDB3, PIEZO1, PIGP, PIK3CB, PINK1, PKP3, PLAC8, PLAU, PLAUR, PLCD1, PLEC, PLEKHG3, PLEKHH3, PLET1, PLIN2, PLK2, PLP2, PLS3, POLR1H, PPIB, PPL, PPP1R10, PPP1R13L, PPP1R18, PPP1R1A, PPP1R1B, PPP3CA, PRDX2, PRDX3, PRDX6, PRLR, PROM1, PRR13, PRR27, PRRG4, PRSS22, PRSS8, PSMD4, PSMD5, PTGES, PTMA, PTOV1, PTPN23, PURA, PWWP2B, QSOX1, RAB11A, RAB11FIP1, RAB20, RAB21, RAB22A, RAC1, RALA, RALGDS, RALGPS2, RASAL2, RASSF7, RASSF9, RBBP6, RBM47, RBMS1, RBP7, RETSAT, REX1BD, RFLNB, RHBDF2, RHEB, RHOG, RHOV, RIDA, RIN2, RIOK3, RIPK4, RND1, RNH1, ROMO1, RPIA, RPL10A, RPL22L1, RPL23A, RPL30, RPL31, RPL32, RPL36, RPL36A, RPL39, RPL6, RPN1, RPN2, RPS10, RPS17, RPS18, RPS19, RPS21, RPS24, RPS25, RPS27, RPS28, RPS3A, RRAS, RRAS2, RSAD2, RSRP1, RTN4, S100A10, S100A11, SAT1, SBNO2, SCARA3, SCD5, SCNN1B, SCP2, SDC1, SDC2, SDC4, SDCBP, SDHA, SDHC, SEC61A1, SEC61B, SELENOH, SELENOS, SEMA3E, SEMA7A, SERINC2, SERINC5, SERPINB5, SERPINB9, SERTAD1, SF3B4, SFN, SGK1, SGMS1, SH2D4A, SH3GLB1, SH3PXD2B, SKP1, SLC14A1, SLC1A1, SLC25A11, SLC25A17, SLC25A23, SLC25A24, SLC25A4, SLC25A5, SLC38A2, SLC44A1, SLC44A4, SLC4A11, SLC50A1, SLC61A1, SLC66A2, SLC7A7, SMIM22, SMS, SND1, SNORC, SNX7, SOX9, SPCS1, SPCS2, SPINDOC, SPINT1, SPTBN1, SPTLC2, SQLE, SQOR, SQSTM1, SREBF1, SRI, SRRM2, SSBP3, SSR2, ST14, ST6GALNAC2, STAMBPL1, STAP2, STMN1, STMN4, STXBP6, SUCLG1, SUCLG2, SWAP70, SYF2, SYS1, TACC2, TACSTD2, TAF3, TAMALIN, TARS1, TBCA, TECR, TES, TF, TGFA, TGIF1, THBS1, THOC7, THRSP, TIFA, TIMM13, TIMP1, TJP1, TJP2, TLE5, TLN1, TLR2, TM4SF1, TMED3, TMEM115, TMEM123, TMEM147, TMEM14C, TMEM176A, TMEM176B, TMEM179B, TMEM223, TMEM254, TMEM256, TMEM41A, TMEM43, TMEM59, TMOD3, TNFAIP8, TNFRSF12A, TNFRSF1A, TNFRSF21, TNIP1, TOB1, TOMM6, TOMM7, TOR1AIP1, TOR1AIP2, TPBG, TPM1, TPM4, TPPP3, TPRG1L, TPRN, TRAP1, TRAPPC6A, TRIB3, TRIM47, TRIP6, TSC22D1, TSC22D3, TSKU, TSPAN13, TSPAN7, TST, TUBA1B, TXNIP, TXNL1, TXNRD1, UBD, UBE2D3, UCP2, UGT1A1, ULK1, UPF3B, UPK3A, UQCR10, UQCR11, UQCRC1, UQCRC2, UQCRQ, URGCP, USP18, UTP23, VASN, VAT1, VCL, VDAC1, VKORC1, VPS4A, VTCN1, WDR1, WEE1, WNT4, WNT7B, WSB1, XBP1, XDH, YBX1, YIPF1, YWHAH, ZFAND2A, ZFP36L1, ZFP36L2, ZWINT, ZYX
